Paper: PMC6047738
Gene lists read by software from the paper's tables and supplementary files (Rummagene). Names were converted to human gene symbols, whatever the organism studied; row order is not kept.

Column: NIHMS75763-supplement-Supplementary_table_11.xlsx-Sheet1-Target
Caption: in the biology of specific lncRNAs18,19, ranked first among 112 factors in this analysis (**Supplementary Table 11**)
Genes (112): AARS1, AGGF1, AKAP8L, AUH, BCCIP, BUD13, CDC40, CPSF6, CSTF2, CSTF2T, DDX24, DDX3X, DDX42, DDX55, DDX59, DDX6, DGCR8, DHX30, DKC1, DROSHA, EFTUD2, EIF3D, EIF4G2, EWSR1, FAM120A, FASTKD2, FASTKD4, FKBP4, FMR1, FTO, FUBP3, FXR1, FXR2, GEMIN5, GNL3, GPKOW, GRSF1, GRWD1, GTF2F1, HLTF, HNRNPA1, HNRNPC, HNRNPK, HNRNPM, HNRNPU, HNRNPUL1, IGF2BP1, IGF2BP2, IGF2BP3, ILF3, KHDRBS1, KHSRP, LARP4, LARP7, LIN28B, LSM11, METAP2, MTPAP, NCBP2, NKRF, NOL12, NONO, NPM1, NSUN2, PCBP2, PPIG, PPIL4, PRPF8, PTBP1, PUM2, PUS1, QKI, RBFOX2, RBM15, RBM22, RBM27, RO60, RPS11, RPS5, SAFB2, SBDS, SERBP1, SF3A3, SF3B1, SF3B4, SFPQ, SLBP, SLTM, SMNDC1, SND1, SRSF1, SRSF7, SRSF9, SUB1, SUGP2, SUPV3L1, TAF15, TARDBP, TIA1, TNRC6A, TRA2A, U2AF1, U2AF2, UCHL5, UPF1, XPO5, XRCC6, XRN2, YBX3, YWHAG, ZNF622, ZRANB2
